Paper: PMC5855658
Gene lists read by software from the paper's tables and supplementary files (Rummagene). Names were converted to human gene symbols, whatever the organism studied; row order is not kept.

Column: ijms-19-00436.nxml--Marker
Genes (11): AIF1, ARG1, CD163, CD68, CD74, CD80, CX3CR1, MRC1, MSR1, RETNLB, TMEM119
